Paper: PMC7412812 (part 1 of 2)
Gene lists read by software from the paper's tables and supplementary files (Rummagene). Names were converted to human gene symbols, whatever the organism studied; row order is not kept.

Column: 13059_2020_2115_MOESM11_ESM.xlsx-All_SUZ12-SUZ12_ChIP
Caption: SUZ12, two members of PRC2 which trimethylate histone H3 on lysine 27 (Additional File **11**)  Additional file 11: Table S10. Gene set enrichment analysis (GSEA) of genes upregulated upon SERBP1 knockdown. Sheet 1, EZH2 and SUZ12 matches in ChEA 2016 datasets; sheet 2, EZH2 and SUZ12 matches in ENCODE 2015 datasets; sheet 3, genes with SUZ12 binding sites compared to upregulated set in SERBP1 knockdown; sheet 4, all genes with EZH2 binding sites compared to upregulated set in SERBP1 knockdown; sheet 5, H3K27me3 profile in embryonic stem cells; sheet 6, all genes with H3K27me3 sites compared to upregulated set in SERBP1 knockdown sheet 7; overlap all results: EZH2, SUZ12 and H3K27me3
Genes (122): DLX6, ELAVL3, NTRK3, ID2, TMEM158, BMP6, LGALS3, EPHA5, LMTK3, CHRNA9, RTL5, NOTUM, RGS11, CHRM3, SDC2, RPRM, LRRC7, BMPER, TMOD1, PRUNE2, LSAMP, BMF, DKK1, ASPNAT, LGR6, LINGO2, KCNF1, PLCL1, ID4, CA13, CPE, DUSP8, DKK2, NMNAT2, SYPL2, KCNH3, GABBR2, ADCY8, ATOH8, NTNG1, MEIS2, UNC5D, WSCD1, KCNK2, SLITRK2, CNTNAP1, PLCXD3, DLX5, NR2F1, PRRX1, KCNH5, SLC1A2, GRIA3, PCDH7, NPY1R, GABRG3, PCDH9, PPFIA2, CDH8, IGFBP4, MINAR1, ELMOD1, BDNF, NALCN, ZFYVE28, NTNG2, LGR5, ADAMTS19, MAP6, ARX, GRIA2, EGLN3, C1QTNF6, MRAP2, DTX4, FGF18, GRIN2A, ATP1B2, NTRK2, CD34, LRRC4C, DLX2, PTPRO, APLN, GUCY1A2, BICDL1, NRCAM, CDH10, DCLK1, SLC44A5, BAIAP3, PLCB4, PCDHB14, GPRC5C, THSD7A, SPOCD1, SCIN, TGFBR2, CNR1, ABCA1, ACTA2, ST6GALNAC5, VSNL1, GRM7, SPOCK3, NR0B1, LONRF2, BAALC, SEMA5B, HRK, MT1E, MC1R, TTBK1, AP1S3, HCN2, ACHE, SLC27A6, DCC, FIBIN, GRID2, PLXNA2, PCDH20

Column: 13059_2020_2115_MOESM11_ESM.xlsx-All_SUZ12-Upregulated_in_SERBP1_KD; 13059_2020_2115_MOESM11_ESM.xlsx-All_EZH2-Upregulated_in_SERBP1_KD; 13059_2020_2115_MOESM11_ESM.xlsx-All_H3K27me3-Upregulated_in_SERBP1_KD; 13059_2020_2115_MOESM11_ESM.xlsx-Overlap-EZH2; 13059_2020_2115_MOESM11_ESM.xlsx-Overlap-SUZ12; and 3 more
Genes (188): NWD2, CD34, THSD7A, NTNG2, PCK1, CNR1, FIBIN, LRRC4C, NRCAM, GRIA3, APLN, CD274, TTBK1, SPOCK3, ST6GALNAC5, PRRX1, MAP6, ADAM28, ATOH8, LONRF2, H4C15, RPRM, EPHA5, PCDH20, EPPK1, ELMOD1, LMTK3, TGFBR2, SEMA5B, NMNAT2, LGR6, CA13, PGM2L1, SCG2, KCNH3, GUCY1A2, SRGAP3, COL21A1, SLC27A6, NR2F1, BMPER, CPE, PORCN, B3GALT1, P3H2, PLCXD3, FAT3, MT1F, NOTUM, BBOX1, SYPL2, SGSH, APLP1, TMOD1, HCN2, SCIN, TMTC4, GRIA2, SPDYE2B, CD24, NTRK3, GABBR2, COL17A1, NRXN3, WSCD1, TMEM158, GLIPR1, AKNAD1, ZNF467, NALCN, GPRC5C, ARX, VSNL1, CHRNA9, DLX6, MC1R, C11orf87, PRUNE2, RTL5, ABCA1, SMIM11, DLX5, GPRC5A, SEPTIN3, PWP2, SLITRK2, SDC2, KCNF1, ZFYVE28, LGR5, GRM7, SERPINI1, FGF18, PTPRO, CXCL13, CALCRL, C4A, BDNF, SAT1, GABRG3, DLX2, ACTA2, SLC2A3, LYPD6, ASPNAT, ADCY8, CA12, CA11, BAIAP3, GPR173, PPFIA2, H2BC21, DCC, HRK, MEIS2, LINGO2, UNC5D, MRAP2, AP1S3, MYO1D, EGLN3, RGS11, NTNG1, GRIN2A, GRID2, PCSK1N, CEND1, FAIM2, LRRC7, DCN, GABRE, CDH10, ELAVL3, DUSP8, BMP6, IGFBP4, BAALC, ATP1B2, SCN3A, CTSL, DTX4, CDH8, C1QTNF6, SLC26A11, PLXNA2, ID4, VIT, NTRK2, SLC1A2, ACTG2, BSCL2, MT1E, TMEM255A, PCDH9, DKK1, NR1H4, KCNK2, GPNMB, PLCL1, LYNX1, PLCB4, LGALS3, BICDL1, SLC44A5, ID2, TPRG1, DCLK1, SULF1, PCDH7, CNTNAP1, NPY1R, CABCOCO1, PCDHB14, BMF, SPOCD1, MINAR1, NR0B1, SYT11, LSAMP, ACHE, CCDC184, KCNH5, CHRM3, DKK2, PLPP3, FAM3C, ACP6, ADAMTS19

Column: 13059_2020_2115_MOESM11_ESM.xlsx-All_EZH2-EZH2_ChIP
Genes (129): PGM2L1, EGLN3, KCNH3, DLX5, ZFYVE28, DTX4, MYO1D, FAM3C, GLIPR1, B3GALT1, KCNF1, GRIN2A, ACP6, NTNG1, TMEM158, CPE, LMTK3, AP1S3, ADAMTS19, HCN2, CD24, DKK2, THSD7A, SLC44A5, COL21A1, MT1E, SLITRK2, RTL5, SYPL2, ID4, APLN, SPOCK3, GRM7, EPHA5, PTPRO, NR2F1, ZNF467, BMPER, FAT3, BAALC, PLCL1, ACTA2, SRGAP3, TMOD1, GRIA3, LGR6, PCK1, CA13, ACTG2, NTRK3, KCNH5, MEIS2, BMF, BDNF, DCC, HRK, SDC2, BMP6, CNTNAP1, MAP6, NRCAM, PLCXD3, LRRC7, NOTUM, GABBR2, RPRM, ADCY8, CD274, VSNL1, NMNAT2, LYNX1, NTNG2, ARX, ELAVL3, PCDH9, ATOH8, PCDH7, DKK1, LONRF2, LRRC4C, MT1F, ASPNAT, FAIM2, APLP1, DLX2, ATP1B2, CNR1, SEMA5B, SCIN, CA11, TGFBR2, CD34, ABCA1, CDH8, DUSP8, IGFBP4, UNC5D, COL17A1, ELMOD1, LGR5, CHRM3, SLC1A2, H2BC21, BAIAP3, GRIA2, PCSK1N, GABRG3, FGF18, PRRX1, NPY1R, PLXNA2, DCLK1, GPRC5C, ACHE, LYPD6, MRAP2, ID2, KCNK2, CXCL13, DLX6, PPFIA2, NR0B1, SLC27A6, CA12, PRUNE2, NTRK2, TTBK1, GRID2, ST6GALNAC5

Column: 13059_2020_2115_MOESM11_ESM.xlsx-All_H3K27me3-All_H3K27me3
Genes (97): NTNG2, ASPNAT, FGF18, CA12, LONRF2, PPFIA2, PLCXD3, PCDH9, GABBR2, BMP6, BAIAP3, LGR6, KCNH3, GUCY1A2, BMPER, VSNL1, SPOCK3, LYPD6, NMNAT2, KCNF1, GPRC5C, SCIN, WSCD1, CNTNAP1, NR0B1, BAALC, SLC27A6, EPHA5, SLC26A11, GABRE, PRRX1, ST6GALNAC5, MAP6, SRGAP3, ADAMTS19, ELAVL3, GRIA3, DKK1, PTPRO, SGSH, MRAP2, IGFBP4, THSD7A, LSAMP, LGR5, CPE, RTL5, APLP1, FAIM2, ACHE, SEMA5B, LMTK3, UNC5D, TMOD1, GRIN2A, DCC, CA13, AP1S3, MINAR1, CDH8, PRUNE2, BICDL1, ZFYVE28, NTNG1, GRM7, ABCA1, GPRC5A, PCDH20, LGALS3, TTBK1, BDNF, ADCY8, DKK2, NRCAM, MC1R, GRIA2, LYNX1, DUSP8, NPY1R, CD34, DLX6, GRID2, DCLK1, GABRG3, HCN2, ATOH8, PCDH7, FIBIN, DTX4, NALCN, SYPL2, ATP1B2, TGFBR2, ELMOD1, PLCL1, ACTA2, TMEM158

Column: 13059_2020_2115_MOESM9_ESM.xlsx-Positive_correlation_R2-_GBM-Genes; 13059_2020_2115_MOESM10_ESM.xlsx-Shared_with_GBM-Correlated_in_GBM
Caption: upregulated upon SERBP1 knockdown (e.g., synapse organization, nervous system development, and neurogenesis) (Additional File **9**)  Additional file 9: Table S8. Gene expression correlation analysis. Genes showing positive and negative (anti-correlation) with SERBP1 in TCGA GBM samples according to R2. Sheet 1, genes showing positive correlation with SERBP1 in TCGA GBM samples; sheet 2, GO analysis of genes showing positive correlation with SERBP1 in TCGA GBM samples; sheet 3, genes showing anti-correlation with SERBP1 in TCGA GBM samples; sheet 4, GO analysis of genes showing anti-correlation with SERBP1 in TCGA GBM samples; sheet 5, comparison between enriched GO terms in genes negatively correlated with SERBP1 vs. genes upregulated upon SERBP1 knockdown
Genes (359): ZC3H14, PCDH18, GXYLT1, PDIA5, PRKDC, YTHDF2, ICMT, FERMT2, SNW1, HAT1, ELOA, NUS1, KTI12, TCEAL9, SP3, PHF3, ADAM9, ABCD3, FAT1, ERI1, SEC24B, NRBP1, ASCC3, EPRS1, UPRT, RRAGC, PPIL4, HDAC1, CPSF2, PLS3, PPIG, KDELR3, EIF5B, ANKRD13C, EIF2AK3, RAB3GAP2, NDC1, AK2, ATF6, DDX18, TOP1, ESCO1, MBD2, UTP11, HS2ST1, PLA2G12B, URB2, ARL6IP6, KPNA6, WDR75, EMC1, WDHD1, LRRC41, TXLNA, THRAP3, MESD, LMAN1, DEK, MTDH, HSP90AA1, SOAT1, TIMCC, TRPS1, COPA, CEBPZ, SEC22B, SLC39A1, FZD1, MAP7D3, FUCA2, PPP1CB, SMARCA5, KANK2, YY1, GMDS, MRPL19, SH3GLB1, LIX1L, NUP155, CCDC80, RFC1, EIF2AK2, SF3B4, PIK3C3, CD2AP, NUP133, UPF3B, TMEM164, SIKE1, KPNB1, ABCB7, GORAB, SEC31A, GDAP2, STAG2, SRP54, METAP2, ATP11C, PDIA3, PLOD2, ERCC6L, PAPOLA, CCDC102A, MCM3, GMPS, ROCK1, TRIP11, RBBP8, CALR, SNX7, SLAIN2, TMOD3, ACBD3, FNDC3B, NIFK, PRPF38A, KCTD3, CALD1, PHF13, SZRD1, PBDC1, TRIP12, CUL4B, LRRC42, SLC30A7, LRBA, EIF2S1, COL5A2, MRC2, MCL1, SYAP1, ZNF644, IQGAP2, SIX5, CEP43, GABPA, GALNT5, CUL4A, HSPD1, CLIC4, STK3, ISG20L2, SLC71A1, MMP14, RCN1, SHC1, THOC2, RANBP2, AQR, HSPA5, BTBD7, PRPF40A, ZNHIT6, GLMN, TPM3, CTTNBP2NL, MSH6, RNF138, ANP32E, LAMB2, BCL10, COPS2, ECPAS, RAP2C, ESF1, YBX3, USP9X, NKAP, GALM, CAPRIN1, LAPTM4A, CDC73, SLC16A1, BACH1, FKBP10, CPSF3, MIER1, TTC4, ATL3, HEATR1, MYCBP, WDR3, COA7, CMTM3, AEBP2, PGM3, RLIM, NUP153, CWC22, XRCC5, IPO4, FLNA, DCLRE1B, PARS2, SDE2, GNG5, GNAI3, TLK1, NSUN4, MEX3C, ETF1, SERBP1, FBXO28, CSDE1, USP1, MORC4, MOV10, PPM1G, MCUR1, SSB, MRPL37, KIAA2013, STT3A, PIP5K1A, NUCKS1, REST, DDX1, NOL10, NRAS, CSTF2, SSX2IP, GPX7, ZNF217, CALU, TMX1, NUCLEOLIN, EPS15, BCL2L12, HIF1A, CAPZA1, NAA15, ZC3HAV1, CDK2, KATNA1, MPHOSPH10, PSMD12, ADAM17, HDGF, PGRMC2, GNL2, EMILIN1, AKIRIN1, FBXO30, UTP14A, SLC30A5, RANBP9, TMTC3, TPR, DDX19A, ARL13B, CPT2, PLRG1, FZD7, SCAF11, PGM2, HNRNPU, RBM8A, SMO, RPIA, SUCO, ACTR3, CMPK1, PTK7, ABCE1, GPX8, TNPO1, TXNDC12, XKRX, ZW10, GALNT4, AMMECR1, ARMCX3, DOCK7, PARP1, PRKD3, CLCC1, RARS1, SUCLG2, EFTUD2, PHOX2A, SEC63, UMPS, GANAB, ANO6, PI4K2B, ACADM, TOR1AIP1, RBM15, ZNF436, DNTTIP2, YAP1, PLCZ1, KTN1, NOTCH2, PUM1, STYX, PPP4R3B, RAB13, UBAP2L, TOR1AIP2, SCAF8, PKN2, COPB2, WDR43, SF3A3, CD164, YES1, RO60, DCPH1, CRABP2, GOLGA5, MTHFD1, G3BP1, CAND1, SYNCRIP, RBM27, IQGAP1, KHDRBS1, EPHB4, PPP4R3A, EFNA4, APEX2, DDX20, STRADB, AIRIM, PDIA6, EIF3A, SNIP1, DLAT, FUBP3, TEAD2, CRNKL1, RPAP3, NRDC, SLC35D1, ZZZ3, UBR7, ARK2N, DKC1, ZMYM4, GBP1, CDC5L, AJUBA, DARS1, MCM6, ARF6, TMCO1, EDEM3, ASB7, ZNF148, SUPT16H, MAGOH, DR1, NCSTN, USP37, SMCHD1, RAVER2, ARCN1, KARS1

Column: 13059_2020_2115_MOESM9_ESM.xlsx-Negative_correlation-Genes; 13059_2020_2115_MOESM10_ESM.xlsx-Shared_with_GBM_--GBM_negative_correlation
Genes (1056): FAM222A, MOG, PLPPR3, MBLAC2, CYTH1, SLC5A11, ATP2C2, GRM5, RGR, CRYM, SLC8A2, C19orf73, KIF19, EPHA8, SGSM2, CNRIP1, PDZD7, SLC30A3, FAM149A, TMEM8B, NTM, TBC1D12, GLB1L3, SLC31A2, FHIT, LRRC73, OPCML, ADGRA1, FLYWCH1, LAMP5, PPP4R4, ABHD12B, RASD2, RPS6KL1, PIANP, KCNC1, FNDC9, EPB41L1, FA2H, FEZF2, MINDY1, NKAIN1, PLEKHH1, FBXW7, SMAP2, TMEFF2, SH3GLB2, SHTN1, RAI2, INA, VXN, TMEM63C, HTR5A, CAMK2A, MST1R, NOXA1, TMEM151A, DLG2, GRIA2, FCHO1, NRXN2, PEX5L, TSFM, NOL4, RTP5, TPPP, PHACTR3, RBP4, FOLH1, SYT1, KLRC3, OTUD7A, LMF1, GNG3, DENND6B, ERC2, GRIN2B, CCDC136, TUBB4A, CIAO3, DPP6, RAPGEF5, MDGA2, YPEL3, BCL11B, GPIHBP1, CAMSAP3, KCNIP2, KRT31, STRC, NTNG2, WSCD2, PYDC1, CSAD, CHST1, KCNJ9, LOC728743, MAN2A2, QDPR, ARL15, OR7A5, SLC60A1, MAG, ERMN, ZNF276, S100A1, PHYHIP, CPLX2, CAPN3, PLK5, JAKMIP1, QRICH2, ARHGDIG, CD22, CDH13, FGF13, NSF, KCNN1, SYT7, SCAMP5, SYN3, ACTN2, KIF17, P2RX5, ATP7B, PRCD, CACNB3, ANKRA2, DISP3, ATP6V0A1, SMPD3, GNAO1, PLEKHA1, RAPGEF3, ATL1, LILRA4, SCN1A, PLCXD2, SLC17A6, ATP2B2, NRIP2, ABCC5, NACAD, B4GALNT1, TSEN54, ARHGAP44, TRPV6, SLITRK4, TMEM130, RIMS1, MYCBP2, IFT27, GLT1D1, CASKIN1, CASD1, KDF1, GLS2, MGAT3, DUSP8, PPIP5K1, CACNG1, KCNH3, CCDC159, CCDC92, MATCAP1, CACNA2D2, SCN2A, NPM2, NDRG4, FAM153A, AMPH, PCBP3, WDR17, COL26A1, ZBTB49, LYSMD4, ATP1A3, ESRRG, CCM2L, CATSPERQ, PRLHR, ELAVL3, CA10, WBP1, PPP1R14A, SLAIN1, REPS2, MPPED1, DSCAM, SLC6A17, SYNGR1, RAB33A, PNLDC1, INSM2, KCNIP3, OR2L2, LGI3, LHFPL5, PRPSAP1, CSMD1, MAPK8IP2, ZNF25, KCNC3, SHANK3, CDHR1, INPP5A, NINJ2, LRP2, ANKS1B, AFAP1L2, KCNH8, DSCAML1, CISD1, LHPP, ARRB1, SCN3B, ZFYVE27, CDKL2, CHRM5, GPD1, CYS1, ICAM5, APBB3, RNF175, EVI5L, MYADML2, PCDHA5, SLC8A3, UBALD1, LIMS2, DMRTC1B, LRRC7, NECAB2, ZDHHC22, NKAPL, GP6, C4orf50, CHRNB2, RELL2, ELMOD3, HAGHL, TNR, PGS1, KCNA2, PTPRN2, RTKN, LRRC24, GALNT17, DIRAS2, SELENOO, RUNDC3A, MEIS3, NEK3, PTPN5, CRMP1, HPCA, PPP1R3F, GOT1, CDH8, MYT1L, GDAP1L1, NANOS3, KIAA0513, KCNJ3, NCALD, NMNAT2, EPHB6, PLPPR1, TRIM3, ELFN2, ELMO1, CHRNA2, CALY, NEUROD6, YWHAH, MATK, ICA1, MMD2, KIF3A, LNX1, NTN4, CELF6, SEZ6L2, METTL22, CCDC85A, REEP1, CHRM1, GPR83, GALNTL5, SGPP2, RAB3C, PPP2R2C, APBA1, BCAS1, FGF9, FBLL1, CDK5R2, SLC25A23, OR2L13, XKR4, CELF5, NAPSA, RNF44, HCN2, AP3B2, CTDSP2, IZUMO4, TMEM121B, GPR45, NECTIN1, TMEM273, L1CAM, GBA2, C2CD4C, TMEM132B, SEC61A2, CACNG7, CALM3, TMEM145, IGLON5, DUSP26, ALOXE3, GRIN1, KLHL35, RNF170, EVL, SNAP91, LGALS4, BASP1, HPX, NCDN, MMP24, RASGRF1, GRM3, LRFN2, KIAA1755, SNCG, FBXO2, MBP, PRSS27, LDB3, TLCD3B, KCNK1, SYT16, TTYH2, LRTM2, TEPSIN, SLC2A11, CRIP3, CACNB4, SRRM3, SPTBN2, TOM1L2, ATG13, ABCA2, GJB1, NEURL1, CPNE6, CTIF, INPP5F, MTURN, KCNK4, MYOM2, CNTNAP4, CAMK2N2, METTL1, CTTNBP2, NICN1, TMEM175, SHISA7, CELF3, GABRA1, PSD, SEC14L5, NSG2, ABLIM2, DPF1, PDYN, PTPRT, CHGB, HECW1, USP43, APLP1, C2CD2L, PAK3, LMBR1L, CRYGA, WNT10B, ABCG4, PITPNM3, CUX2, SLC25A41, CEP15, UNC80, CARMIL2, GRK4, SHISA9, NSG1, OLIG1, SSTR2, CDKN2D, DLG4, PEX16, GDF9, SLC22A7, CBFA2T3, CHGA, MYO18A, SST, RBFOX1, CNTNAP2, PNCK, GATD1, EFCAB5, STAR, TSPOAP1, AGAP3, BOK, CORO6, UNC13C, ST18, MAPK11, RTN4RL2, SYN2, KIF12, IGSF22, RAP1GAP, CHRNA4, DELE1, GREM1, GPR85, CCNA1, RASGEF1C, UBE2E2, GGT7, SIRT2, GALNT9, SCN1B, PIK3C2B, PGBD5, DPP10, CBLN2, DOC2A, PNMA8B, MUSTN1, ATP6V0D1, RAPGEFL1, VWA5B2, TRPM6, PTPRO, PRRT2, NOVA2, XKR7, CBLN1, C1QTNF4, UGT8, FAM228A, PEG3, SH3GL3, SULT1A3, DMTN, TEF, ADAMTS10, SEC31B, SMIM43, ANK3, BRSK1, CPNE9, CNP, CPLX3, AK5, HOXD1, PPP3CB, KANK3, TMEM151B, RIMS3, PCDHGC4, NAT16, CAMTA2, SLC4A10, SCRT2, NAPB, LCN15, CHD5, ACSL6, PLEKHB1, CNTNAP5, IQSEC3, TAFA1, SRARP, LIN7B, HPCAL4, ADAD2, VAMP1, BICDL1, FRS3, LMTK1, PRKCG, TMEM88, SCG3, CDC42EP2, GDPD1, APBB1, UNC13A, PDIA2, HS3ST2, CBX7, POU6F1, CLEC4G, GIPR, ZFR2, KLHL3, TAGLN3, RUFY2, NALCN, KLHL1, CACNA1I, KLRC2, PIK3IP1, DLGAP2, ABCC8, RPH3A, RAB3A, SLC7A4, FAM193B, PRKCB, PRRT1, ANXA9, GABRA5, TF, SLC48A1, WNT4, RPAIN, GABBR1, AJAP1, NKX6-2, ATP6V1G2, HID1, SOX10, PDZD4, SORBS2, BTRC, UNC79, CATSPERG, PCSK6, DTX1, EPHA10, CDH9, KIF5A, STRADA, NME9, PRKAR1B, HEXD, ADGRB1, CARMIL3, SPMIP5, GRM2, GPR22, EID2B, VSTM2L, HSPA12A, MAPK9, BSN, ATP8A1, RAB6B, PLA2G6, RALGPS1, RAB26, SLC7A14, ABHD17B, CPT1B, KCNMA1, TCERG1L, CACNA1D, GPR12, SCRT1, DNER, PTPRN, LYPD8, TMEM235, PPM1K, TMEM125, VSTM2B, DBNDD2, ABTB1, UNC5A, SPATA31C1, ECE2, CHADL, KCNJ1, SLC32A1, ZCCHC12, CRHR1, WDR83, DOCK3, CKMT1A, PALM2AKAP2, UNC119, STMN4, CAMKK1, FBXO41, NGB, MXD4, LYRM9, SORCS1, TRIM67, ROGDI, KCNB2, ARHGEF25, SOHLH1, SLC6A1, PRKCZ, STX1A, SRRM4, TPTE2, FOXRED1, STXBP1, SNAP25, SLC26A8, EIF4E1B, KCNV1, NKX2-2, ZFP57, PCP4L1, HAGH, RGCC, GABRG2, CYP2D7, BEST1, TMEM143, CES4A, ANO4, PHAF1, FABP6, CRHR2, SYNPR, MCHR2, NPPA, TMEM196, KCNC2, TAS2R14, ARRDC1, TAFA2, NRIP3, SYNDIG1L, FXYD7, YPEL1, KLRK1, TBC1D2, LPCAT4, GUCY1B1, ASGR1, AVIL, SPTB, CD200, NEUROD2, LENG9, PLP1, ATP8A2, GPR62, STMN2, MMD, CTC1, SLC6A12, EEF1A2, STX1B, CYP4X1, SH2D3C, TAFA5, SEMA6B, AMN1, CARTPT, TUBA8, DTX3, RASGRP2, LRRTM1, SYP, IP6K2, CLDN11, ZNF488, SLC6A7, VSX2, CACNA1E, RASL10A, P2RX7, LANCL1, VGF, RFPL2, CCNI2, GPR52, PLCH2, MMP17, RASGRF2, SLCO1A2, ADRA1B, KCNAB2, PCSK2, PPM1H, PRMT8, ANKRD30B, KCNK12, UBE2QL1, CEACAM19, LY6H, MORN4, SH3GL2, KCNT1, ELAVL4, HPN, MCMDC2, OSBPL7, FAM107B, GAL3ST1, RPP25, SLC35F3, PGAP4, PDXP, TP53TG5, RBM4B, TNK2, MPP2, SYT4, MAPRE3, PLIN5, KLK6, ENHO, RIC3, CDH22, ASPDH, MAPK8IP3, CORO7, MICU3, CFP, SPIRE2, SYT3, RBM11, RIT2, MAST3, DNAH17, CAMK2G, NRSN1, ACHE, NPTXR, ECSIT, C20orf203, MCF2L2, ZNF169, GRIN3A, ACP7, RAPGEF4, VAMP2, SERPINI1, PRR22, CYFIP2, GABARAPL1, TTC9B, ASIC1, SGSM3, PPP2R5B, LINGO1, MIF4GD, GPR6, LEAP2, LRRC4, BRSK2, NYAP2, JAKMIP3, GRK3, ST8SIA3, MAST1, SYT5, SYN1, TBR1, CCK, SLC25A28, YPEL2, CABP1, ADCY5, RGS7, YPEL4, LMO1, FADS6, ARHGEF33, STK32C, PPFIA4, FAM219A, CEND1, SPATA9, NKAIN2, NELL1, ASPHD1, HYCC2, SNX22, USH1C, AUH, TSPAN7, CLEC2L, TMUB2, FAAH, B3GNT4, CBR4, HSPB3, AMER3, GPR162, DORIP1, ZNF365, TMEM144, ENTPD6, ADAM11, AP3M2, PACSIN1, ADARB2, PKP4, CA11, HR, OMG, GAD2, DEF8, RASAL1, TMEM74B, NKD1, OLFM1, DPH1, C1QL2, DACT3, SMIM10L2A, GABRD, BEX5, SLC68A1, CAMK1D, B3GALT2, MTMR7, CRYL1, CAPN13, TUB, CREG2, TRAPPC14, KLHL32, FN3K, LMTK3, CACNB1, HTR1E, LYRM7, PIP5K1B, ACTL6B, PGP, SEZ6, PPP2R2B, GABRA3, SLITRK2, GPR26, KCNQ3, RYR2, C1QL3, KLK7, S1PR5, RTN2, PLPP4, SERP2, NDRG3, GRID2IP, RXFP1, SHANK1, PDE2A, SOWAHA, PRKCE, KCNA5, TMCC2, CYP27B1, PLA2G4C, PLLP, ACTR1A, UCHL1, CALN1, ZNF540, MAP6D1, TP53INP2, RIPPLY2, AMER2, NRGN, SAMD12, C10orf88, RBP7, DND1, TEX29, MAP3K10, RALYL, IGSF21, TTLL9, SLITRK1, TMEM59L, CNDP1, SV2B, PAK5, FAIM2, CDK5R1, C1orf216, CARNS1, YJEFN3, GABRB3, ZFPM2, KCNS2, SRCIN1, MCF2L, LUC7L, DNM1, CNTN2, ASIC3, DUSP28, CAMKV, GAD1, FIMP1, DYNC1I1, KRT222, INPP5K, SH2D5, SLC9A5, FYRD1, VIP, SLC45A3, CLASP2, EMX1, TMCO6, LIPE, TBKBP1, SLC12A5, TSPAN13, CACNG2, FBXL15, KIRREL3, FAM13C, ZFP2, EXD3, POLL, CADM3, WDR86, PPP1R16B, CLVS1, CPLX1, PRDM8, NUTM2D, PRSS3, DMRT2, RAB24, DNAJA4, OPALIN, SPOCK3, HRH3, SHANK2, RAB40B, RTN4RL1, LRRTM4, PVALB, CKMT1B, RAB11FIP4, SGSM1, CES5A, MOBP, GPR17, CACNG3, PALM, FAM163B, GNG13, CRHBP, MGAT5B, ABHD6, MAPK10, SNCA, JPH4, GOLGA7B, RGMB, JPH3, GPRIN1, DGKE, GFOD1, PDE1B, CLCA4, CSMD3, SLC6A13, FARP2, ME3, SLC17A7, MYT1, CMTM5, TNNT2, TMEM272, SPSB3, OS9, KCTD4, HHATL, SYNGR3, CACNA1B, OCM, DNASE1L2, SULT4A1, FBXL16, GPR155, ATCAY, RIMS2, SPNS2, B3GAT1, ZNF785, CNGB1, AGAP2, CELF4, HCN3, ADAP1, ASB4, GRM7, GGA3, KCNK3, SMIM45, RPRM, TMEM139, SVOP, GABRG1, VSNL1, RBFOX3, KEL, ERBB3, TAFA4, MAP2K4, VSTM2A, HS3ST4, MYO5A, CALCOCO1, SFTPC, BTBD8, KCNH4, SATB1, RIMBP2, PPFIA3, SORCS3, TSPAN31, SLC25A27, SYCE1, DLGAP3, CHRD, SGK2, PNMA5, MYRF, VWC2L, ZGLP1, EGFL7, SPRYD7, HAPLN2, NRXN1, ARPP21, SYT13, PPM1E, MAL, RASL11A, SNCB, NARF, SHISAL1, OPRL1

Column: 13059_2020_2115_MOESM9_ESM.xlsx-Negative_correlation-Also_present_in_upregulated_set_in_SERBP1_KD
Genes (24): SPOCK3, ELAVL3, GRIA2, BICDL1, LRRC7, HCN2, ACHE, SERPINI1, RPRM, CEND1, VSNL1, CDH8, APLP1, CA11, GRM7, KCNH3, LMTK3, PTPRO, NMNAT2, NTNG2, NALCN, SEPTIN3, FAIM2, DUSP8

Column: 13059_2020_2115_MOESM13_ESM.xlsx-Results-Unnamed_0
Caption: in GBM samples in comparison to brain (cortex) and LGG (Fig. 6e, Additional File **13**)  Additional file 13: Table S12. Expression analyses of SERBP1 knockdown upregulated set in TCGA GBM vs. LGG and TCGA GBM vs. GTEx brain (cortex) samples
Genes (87): DTX4, GUCY1A2, SRGAP3, EPHA5, NMNAT2, FAT3, NALCN, ASPNAT, MRAP2, ADAMTS19, PCDH9, LINGO2, NPY1R, NWD2, MAP6, GRIN2A, PCSK1N, KCNH5, PCDH7, NRXN3, PLCB4, SPOCK3, HRK, ELAVL3, NTNG2, ARX, ACHE, NOTUM, C11orf87, GRID2, TTBK1, GRM7, PCK1, GABBR2, PCDH20, FAIM2, ZFYVE28, RGS11, NTRK2, CALCRL, CHRM3, PGM2L1, CDH10, PPFIA2, SCN3A, CDH8, GRIA3, BSCL2, ADCY8, COL17A1, SEPTIN3, LGR5, CEND1, BDNF, NR1H4, PLCXD3, BAIAP3, LYNX1, CNTNAP1, CA11, APLP1, ATOH8, NTRK3, UNC5D, BICDL1, SLC1A2, GRIA2, VSNL1, LONRF2, LRRC7, PLCL1, KCNH3, LMTK3, FGF18, CCDC184, SYPL2, SERPINI1, LSAMP, CPE, RPRM, GABRG3, LRRC4C, HCN2, ST6GALNAC5, ELMOD1, DUSP8, PLXNA2

Column: 13059_2020_2115_MOESM6_ESM.xlsx-SERBP1_RIP-seq_target_list-Enriched_SERBP1_pulldown
Caption: motif for SERBP1 (Fig. 3a). We also expressed and purified SERBP1 as a N-terminus His**6**  Additional file 6: Table S5. RIP-seq analysis of 293 T cells transfected with SERBP1-streptag. Sheet 1, summary of results; sheet 2, list of SERBP1 target genes; sheet 3, gene ontology analysis; sheet 4, metabolism terms enriched in the GO analysis; sheet 5, Panther pathways analysis; sheet 6, KEGG pathway analysis
Genes (1272): VAV2, LAMP1, MAP3K11, LRRC8D, DDX54, RNF126, TMEM184B, EIF3K, UBALD2, TMEM63B, NCDN, MCM3, ORAI1, P4HB, SCARB1, KIFC1, CTNNA1, TRPC4AP, GLI2, LRRC59, HYOU1, FHOD3, ATF3, OBSL1, PNPLA6, COQ9, TSC2, STUB1, RFX2, MYBL2, MTA1, MTHFD1L, MSN, PGM1, GBA2, ACP2, CLTCL1, H4C14, SLC5A6, ACAP3, DYRK1B, AMFR, OGDH, FSCN1, AGAP1, CLSTN3, SLC1A4, KREMEN1, RNF121, SMOC1, SOD1, STK25, TRIM26, AKAP8L, NCOA6, GNAI2, SLC7A8, LRSAM1, CD99, TMEM132E, CTSL, SLC25A39, SLC7A5, EP300, MID2, ADGRA2, PRKCD, UBE2M, SUPT6H, UBAP2L, CLUH, TUBB6, SIK3, DTX2, ZNF875, DNMT3B, TOP1MT, ATP13A2, RFC2, BBS1, EPAS1, LPCAT3, VPS51, PTPRS, MT-ATP6, ATP8B2, AEN, AXIN1, ABCA2, UNK, E2F1, PSEN2, PREB, RNF123, CDC42EP1, PPIF, UPF1, ZNF79, ACOT7, MACROH2A2, DEAF1, IQSEC1, HMGXB3, SPTBN1, KDM6B, NOS1AP, EDF1, EVL, GLB1L2, LRP3, NUP98, PCNX3, ARHGEF18, RPS10-NUDT3, POR, FAM50A, ELAC2, PDLIM1, MRC2, PSMF1, MYBBP1A, NUP62, NAA60, MAEA, MTARC1, CENPT, PPP6R2, H2AC16, ADCY3, SIDT2, DPP9, TKFC, LMF2, CDH23, HLA-B, SRRT, RRP12, LIMK2, ARMC6, CIZ1, GOT1, AKT2, ZNF512B, DHX16, LDB1, RECQL4, DHX34, ADGRE5, RPP21, HLA-E, TPI1, PRMT7, SCRIB, FN1, BTBD6, LTBP1, PPRC1, JUP, PINK1, ADD2, RNF187, H2BC11, RMND5B, HAUS7, LARS2, SLC6A9, GNL1, CSTB, TMEM259, PACS1, DAPK3, PLCG2, NELFCD, LRP1, STX5, KIAA1549L, HAUS5, FLNB, EHD3, TPP1, CYC1, GNAS, FKBP8, EEF2, PSMD8, RHOT2, ZCCHC2, PRAF2, KAT5, VPS11, DNTTIP1, ADRM1, GRID1, PLXND1, CAND2, H2AC8, WDR1, DCAF15, H2AC18, ENOX2, SF3A1, RNH1, NCAM1, EDC4, CCT7, EIF4G1, PXDN, ZHX2, MSTO1, UBA1, PCK2, PTPRF, KEAP1, SETDB1, FYCO1, SGTA, IGF1R, NXN, ATN1, FCGR2A, MTCH1, SNTA1, BAG6, LRWD1, USP20, G6PD, PEA15, UNC5B, CACNA2D2, SMG7, CIC, EEFSEC, RHOG, DUS3L, SMARCB1, BEST1, SRCAP, NOTCH1, HM13, FTSJ3, MIER2, TPCN1, EPB41L3, SUPT5H, BAP1, PLCD3, PSMD2, POLR2A, EBP, FOXK2, MAPKAP1, RTL8C, NATD1, HBB, YBX3, CNDP2, LDOC1, HS1BP3, STT3A, RIC8A, YY1AP1, PFKL, PEPD, SRPRA, NXF1, NDUFS7, EPHX1, INTS11, COLGALT1, RPA1, ACTN1, SDHA, AP2M1, DDB1, MEPCE, NCK2, PLXNB2, MAU2, IPO13, NEURL4, DHX37, POFUT2, FARSA, CELSR1, GAL, NOC2L, MICALL1, TMEM214, DPYSL5, CTSD, HSPG2, DNAH17, HDAC6, CEP170B, IQGAP3, SORBS3, GLB1, RELA, LRIG3, PKN1, SLC35A4, SH3GL1, GCN1, RNF167, ZFP41, MAST2, WWC1, ABCC1, SETD1A, GANAB, PDLIM7, NECTIN1, MEGF8, TRAF7, ULK1, THAP4, AUP1, MRPL4, DNMBP, ACO2, ZYX, ILF3, CKMT1B, FTH1, ENO1, PAX3, BCR, DRC4, SND1, RAPGEF1, SMTN, POLD2, TECR, BCKDHA, AKT1, RPL38, FAM86B1, CREB3L4, GDPD5, CELSR2, PKM, MRPS24, MYH9, ATAD3A, LRRC8A, LMAN2, MED12, PHC1, SLC25A23, DGCR2, OS9, ALG12, INTS1, RBM10, CHURC1-FNTB, AKT1S1, NOSIP, BEX3, SREBF2, HGS, SDK1, ZNF574, UBAP2, TUBB4A, PSMD4, MAP7D1, RPAP1, FURIN, ZNF710, REPS1, DENND1A, GRK2, GPS2, TYRO3, ATP1A3, PGD, NEO1, MDC1, EIF3D, THOP1, ALYREF, NAT10, SSRP1, PSMC3, RAB5C, ARRB2, GNB1, SELENON, NUP188, PNPLA2, POLE, STRN4, VARS2, FDXR, DGKD, MAN2A2, FLNA, GTF3C5, NLRX1, PRR14, NLE1, CABLES2, RBM4, LAS1L, TUFM, DCTN1, UNC45A, FAF1, PAK4, ARID1B, PHRF1, INPP5J, ADGRL1, TRAK1, CNPY3, DROSHA, PLXNA1, HNRNPUL1, EPHB4, EIF2D, ADIPOR1, PLCG1, XRCC1, ACACB, RNF157, SLX4, LGMN, ODF2, DIP2C, LLGL1, ROBO1, NCOR2, BIN1, AARS1, POMT1, PRPF31, USP11, HPS1, APP, GNB2, ZNF689, DCP1B, INVS, DPYSL4, EGLN2, TRABD, MGRN1, ZNF384, PRKD2, DDX41, TBC1D16, FBRS, XPO7, PCCB, CXXC1, SMARCA4, MEN1, ESYT1, NUP214, DCAF11, IRAK1, KLHL22, CIB2, GBA1, PRPF8, ASIC1, INPPL1, RCC1, TRIM28, SRM, NOMO3, ERCC2, SLC43A1, TNIP1, CHTF18, E4F1, ANKH, KIF1A, TCF25, NGEF, EEF1G, KATNB1, PITPNM1, HDLBP, GTF2F1, MBTPS1, DHCR7, ERAL1, ATXN2L, UNC13B, REXO1, KIF20A, STK40, PAF1, TRMT61A, ZNF362, RBM42, CRAT, PACS2, CHCHD6, MT-CO3, PANX2, CLPTM1, H2BC5, PTOV1, ATP6V0C, PRPF19, TOP3B, RPL36A-HNRNPH2, JMJD8, UBE3B, H4C8, SLC38A12, GYS1, PKN3, CPSF1, RADIL, BCL2L1, METTL13, TTLL12, RABEPK, RPS6KA2, TTC38, RNF19B, SEPTIN8, ANXA2, TAOK2, RABL6, AMBRA1, IMPDH1, ERBB2, SDK2, TARBP2, EME1, H2BC13, GIPC1, ZNF777, PLCB3, FLII, ARHGDIA, HSF1, GHDC, SBNO2, E2F8, MPI, DHX30, EGFR, AGAP3, VAT1, LIMK1, NFKB2, EIF3G, POLR3E, WDR24, RUSC2, AIP, CACNA1H, GPHRA, MTG1, FAM219A, FARP1, MTG2, POMZP3, CKMT1A, NDUFV1, ITGB5, APBA2, KPNA2, NOTCH3, NOL6, ARID3B, PPM1G, DNAJC11, RER1, CORO7, WWP2, C11orf24, SYMPK, ZNF668, HEG1, PFKP, SLC4A2, BICD2, FBXW5, WDR46, CDC25B, SRF, INPP5E, PFAS, NOTCH2, POLRMT, FAAP100, MKNK2, COX7B, RNF10, ADAM11, PRMT1, ALAS1, ALDOA, CTNS, MTMR4, SCYL1, CERS1, MID1IP1, SEC13, PTPRK, CEP131, TNFRSF21, MFN2, PPP2R5D, PTCD1, TLE3, MRPL37, SHKBP1, DAB2IP, MAN2B2, AHSA1, RBPMS2, TMX2, ZMIZ2, RAP1GAP2, SNRPC, ZNF598, PGAP6, ATP1A1, RBM19, CDC45, KLHL17, MFSD12, ACTN4, TUBB2A, MCM7, TBX1, KANSL3, REPIN1, RAB8A, RAE1, PPP1R12C, CDC20, BRPF1, SCAP, ERGIC3, H2AC12, WRNIP1, CAPN1, DVL1, EEF1A2, ABR, COPG1, CCDC22, SRC, APEH, ENTREP3, CCDC92, NID1, H2BC18, MGAT4B, MAPRE2, SEMA4B, CTBP1, PSMD3, ITPR3, ZNF76, HIP1R, MAGED4, OSBP, NPRL3, PBX3, LONP1, LMNB2, DAAM2, VAC14, DLG5, NFATC1, TUBG1, H4C5, CSNK1G2, FGD1, CPNE2, LRP8, RPS6KB2, BYSL, EIF3L, PLOD1, THOC5, PRPF6, KIF18B, DOCK6, SMO, DGKZ, TUBB4B, POLD1, TMEM94, FGFRL1, DVL2, MED22, RASL10B, H2AC20, TBL3, PTPRA, USF2, LINGO1, EPS15L1, CCAR2, HLA-C, ECE1, MTOR, CNOT1, SH3KBP1, POMGNT1, LRP5, LRIG1, KIAA0930, GGA3, CTIF, TUBGCP2, UCKL1, EVI5L, POMGNT2, AGBL5, PRKCZ, DOT1L, TOM1L2, RUVBL2, MEA1, TLN1, MYO1C, TLN2, ARAF, MYO19, ADAM19, RPS24, RAB15, PITPNA, TRIP13, GRHPR, APBB1, TENM3, PLEKHM2, GPR108, CBS, DNAJB12, EXOC7, HLA-A, CCNF, TKT, RNF130, ESS2, SMG6, MT-CO2, SKIC2, KLHL18, DAG1, PLEKHG3, WDR18, CTSB, HUWE1, TRMT2A, SLC25A6, RBM14, MPRIP, BECN1, PPP6R1, THRA, GATA2, HSPB1, EPN1, GIT1, TTYH3, HROB, COL6A1, SLC25A22, GBF1, BCAS3, HCN2, POLR3C, DAP, SALL1, VPS18, RASA3, ARAP1, TRMT1, MED15, HDAC5, CHERP, MYO9B, ADGRB2, ZMYM3, REXO4, CHID1, HTT, PIGT, LAMA4, H2AC25, ITPK1, UBXN1, SMG5, SIMC1, TAB1, CENPB, TUBB3, NDUFB4, RAB11FIP3, PDXK, MECR, PES1, ZC3H7B, ENTPD6, CDR2L, WBP1, EIPR1, NCKIPSD, MSMP, HINT3, CNOT3, IGF2R, NCAPD2, NUMBL, RXRA, KDM5C, NBPF20, CYFIP1, H3C1, FOXM1, NUCB1, AP2A2, COMT, CTU2, MAP2K2, TRAPPC9, IMP4, TOMM34, GMEB2, GPSM1, EEF1D, KDM6A, ABCF1, SLC29A1, FBLN1, PTGES2, COL4A2, FOXD1, RPN2, MIB2, TAF4, NSMF, HMG20B, RPTOR, TUBA1A, TFE3, BCAT2, MED24, HDAC3, ATG4B, LARP1, MRPS34, GTF3C1, RALY, SLC25A1, RALGDS, UBE2E2, SCLY, ADCY9, ABCA3, FLT4, COASY, ZNF687, MT-ND4L, TMEM132A, ZNF142, SAMD4B, NELFA, MTA2, EHMT2, SEC24C, DHX38, SHMT2, RNF26, CREBBP, RABL2B, ORC1, ACLY, SLC12A4, SCMH1, PIK3C2B, KRT8, SGSM2, NID2, MOB3B, CYB5R3, BANP, SPTBN2, GUSB, CKB, PLXNA3, PUF60, PJA1, GPI, ZNF423, KMT2B, ANKS1A, MED16, SZT2, MCM5, RTEL1, PRRC2A, CABIN1, MATK, H4C16, PLK1, NCAPH, BTRC, DNM2, GDI1, SBF1, TBX2, SUSD1, EXOC3, MAGED1, NPLOC4, SHARPIN, LSR, PTDSS2, PHF21B, ZNF317, DUS1L, NPIPB3, ZNF282, MAGED4B, BCKDK, NHERF2, GRAMD1A, AP1B1, ARHGEF2, NDRG1, RCC1L, VARS1, STIMATE, PLOD3, BRSK2, INF2, NACC1, INO80, SEMA6A, MAPK8IP1, TXNDC5, EFTUD2, GTF2IRD1, CHPF, MAD1L1, TTLL5, SAP130, CCM2, ACTB, STXBP1, SEPTIN5, KLC2, MARK4, CALM3, KLHL29, LZTR1, ABHD16A, VPS35L, BTN2A2, GAA, H2BC12, TRAP1, PVR, TWIST2, CLEC16A, WFS1, RNF220, SLC39A7, CDH2, CD276, CCDC124, CRY2, RANBP10, NOMO1, LRPAP1, RPN1, NABP2, TTC7B, TSPAN18, PPP1R15A, CACHD1, IL17RA, CDC37, FTSJ1, TNPO2, CSNK1D, BOP1, PLEC, DRG2, NFRKB, MLLT1, FAM3A, VIM, MINK1, VPS52, PLPPR2, CORO1B, DENND5A, UTP4, ASCC2, TAF6, KDM4A, ZBTB17, TBC1D9B, AP1G2, SPAG5, HIP1, EXOSC10, FLNC, RPL32, USP5, NISCH, SNRNP200, DPH1, AP2A1, TUBB2B, SIN3A, EPHB2, NOMO2, GPS1, DHCR24, PRMT5, H4C15, IPO4, PI4KA, ZNF768, ATP11A, SDF4, PCBP1, BTBD2, EPB41L1, ZNF592, SARM1, STEAP3, PICK1, TFAP2A, POLDIP3, FKBP10, TYK2, SLC12A7, SCAF1, SHC1, SIPA1, TBCD, CAP1, PSMC4, GAK, DDX49, H2BC15, DDX11, EHMT1, FZD2, DPP3, PI4KB, PIGS, ARID1A, WARS1, CTSA, BMP7, HK1, TOX4, MAZ, TPPP, PFN1, UBR4, XAB2, HCFC1, ANKRD52, ITGA5, DAPK1, NT5DC2, MTHFD1, HIRA, DYNC1H1, GATAD2A, TRIM62, GPKOW, SGSM3, FAM222A, BRD2, IDH3B, PISD, FAM156B, ACAD9, FBXW8, ZNF496, CRTC2, IDH2, FAM234A, UBC, ELF4, GGA1, MDGA1, PTK7, RAB11B, CRTC1, AP3D1, HERC2, FLOT2, ATP13A1, MYC, STRIP1, MTSS2, ATRN, MAN2B1, PTPN23, TLE1, UBXN6, CDT1, MCM2, DHX8, BOC, UBAP1, PCSK6, RUSF1, CAD, NR1H2, WSCD1, MAPK3, PC, HECTD3, SMURF1, KIRREL1, EIF3C, FBH1, RBM15B, LETM1, AMPD2, TWNK, TM9SF4, PLD3, SLC9A1, KXD1, GAPDH, HMOX1, SLC41A1, LRP4, POM121, SCARF2, SLC37A1, PKP4, SMPD4, NUP93, PML, WDTC1, ZNF335, SLIT3, NDST1, MRTFA, WIZ, BRD4, SLC6A8, ATIC, NCLN, DDR1, DTNB, NUP210, ABCF3, COG4, XPO6, JPH3, DDX19A, PPFIBP2, JAG2, NOB1, DVL3, PQBP1, PPAN, SEPTIN9, CLASRP, SALL2, PIEZO1, EPHA8, RERE, TRAFD1, H2BC12L, FOXP4, KIF3C, UBA52, GLI3, BCOR, INTS3, CARM1, CHD3, DNAAF5, CSK, SIPA1L2, TEAD4, PPM1F, RNF166, NELFB, ANXA11, RNF31, SGF29, ANKRD13B, MPP2, MRAS, TOE1, CYP2S1, YEATS2, FPGS, RARA, FGFR1, FAM120A, CLSTN1, HMGA1, EIF2B2, PHB1, SLX9, TP53I11, NEFL, VPS16, ATG9A, POLG, NTN1, FZR1, SULF2, CLPP, GRN, WDR62, DUSP1, ANXA6, ATAD3B, IDH3G, KIF1C, CASKIN2, UBE2I, PPIL2, RBM23, BLTP2, CFAP20, NAGA, NOC4L, PLTP, GTPBP1, ATG2A, SP2, FASN, PTPRU, TRRAP, SLC22A23, RNF40, MAPK8IP2, ZNF274, ACSL1, SEC23B, TOMM40, CAPNS1, SLC1A5, RANBP3, SUGP1, CCT3, NECTIN2, PIK3R2, CDK16, RITA1, PRKCSH, DDA1, SPATA20, ADCK2, CYFIP2, ADD1, OTUD5, IQCE, FAM193A, COPS7B, USP22
